Paper: PMC11024035
Source: Rummagene, which extracts columns of genes from supplementary tables. Genes are given as human symbols even where the study used another organism, and not in the table's order.

Column: 10565_2024_9862_MOESM1_ESM.docx-1-Gene_human
Genes (5): PCNA VEGFA SREBF1 CTU2 GAPDH
